Paper: PMC10148110 (part 2 of 3)
Gene lists read by software from the paper's tables and supplementary files (Rummagene). Names were converted to human gene symbols, whatever the organism studied; row order is not kept.

Column: mmc3.xlsx-SignalP-Gene_SignalP
Caption: Multimedia component 3
Genes (2484): A1BG, A2M, A2ML1, AADACL2, ABAT, ABHD1, ABHD10, ABHD14A-ACY1, ABHD15, ABI3BP, ACACB, ACAN, ACE, ACHE, ACP2, ACP5, ACP7, ACR, ACRBP, ACRV1, ACTL10, ACTR3C, ACVR1, ACVR1C, ACVRL1, ACYP1, ADA2, ADAM10, ADAM12, ADAM15, ADAM17, ADAM18, ADAM22, ADAM28, ADAM29, ADAM32, ADAM33, ADAM7, ADAM8, ADAM9, ADAMDEC1, ADAMTS1, ADAMTS10, ADAMTS12, ADAMTS14, ADAMTS15, ADAMTS16, ADAMTS17, ADAMTS18, ADAMTS19, ADAMTS2, ADAMTS20, ADAMTS3, ADAMTS5, ADAMTS6, ADAMTS7, ADAMTS8, ADAMTS9, ADAMTSL1, ADAMTSL2, ADAMTSL3, ADAMTSL4, ADAMTSL5, ADCYAP1, ADCYAP1R1, ADGRA3, ADGRB2, ADGRE3, ADGRE5, ADGRF1, ADGRG1, ADGRG5, ADGRG6, ADGRV1, ADI1, ADIG, ADIPOQ, ADM, ADM2, ADM5, ADPGK, AEBP1, AFM, AFP, AGA, AGER, AGR2, AGR3, AGRN, AGRP, AGT, AGTRAP, AHCYL2, AHSG, AIG1, AKAP10, ALAS2, ALB, ALG1, ALG9, ALKAL1, ALKAL2, ALPG, ALPI, ALPL, ALPP, AMBN, AMBP, AMELX, AMELY, AMH, AMTN, AMY1A, AMY1B, AMY1C, AMY2A, AMY2B, ANG, ANGEL1, ANGPT1, ANGPT2, ANGPT4, ANGPTL1, ANGPTL2, ANGPTL3, ANGPTL4, ANGPTL5, ANGPTL6, ANGPTL7, ANGPTL8, ANK1, ANKDD1A, ANKRD54, ANOS1, ANTXR1, AOAH, AOC1, AOC2, APCDD1, APCS, APELA, APLN, APLP2, APOA1, APOA2, APOA4, APOA5, APOB, APOC1, APOC2, APOC3, APOC4, APOD, APOE, APOF, APOH, APOL1, APOL3, APOL4, APOM, ARB2A, ARHGAP36, ARHGAP45, ARHGDIG, ARMC5, ARSA, ARSB, ARSI, ARSK, ARSL, ART3, ART4, ART5, ARTN, ASAH1, ASAH2, ASIP, ASPN, ASTL, ATAT1, ATG5, ATP13A1, ATP6AP1, ATP6AP2, AVP, AZGP1, AZU1, B2M, B3GALNT2, B3GLCT, B3GNT8, B3GNT9, B4GALNT1, B4GALT4, B9D1, BACE2, BAG6, BCAM, BCAN, BCAR1, BCHE, BCKDHB, BCO2, BDNF, BGLAP, BGN, BMP1, BMP10, BMP15, BMP2, BMP3, BMP4, BMP6, BMP7, BMP8A, BMP8B, BMPER, BNC1, BOC, BOLA1, BPI, BPIFA1, BPIFA2, BPIFA3, BPIFB1, BPIFB2, BPIFB3, BPIFB4, BPIFB6, BPIFC, BRINP1, BRINP2, BRINP3, BSG, BST1, BTBD17, BTD, BTN2A2, BTN3A1, BTN3A2, BTN3A3, C11orf24, C12orf76, C16orf89, C16orf90, C17orf58, C17orf67, C17orf75, C19orf47, C1QA, C1QB, C1QC, C1QL1, C1QL2, C1QL3, C1QL4, C1QTNF1, C1QTNF12, C1QTNF3, C1QTNF4, C1QTNF5, C1QTNF7, C1QTNF8, C1QTNF9, C1QTNF9B, C1R, C1RL, C1S, C1orf159, C1orf54, C1orf56, C2, C20orf173, C20orf204, C2orf66, C2orf69, C2orf92, C3, C3orf85, C4A, C4B, C4BPB, C5, C5orf46, C6, C6orf120, C6orf15, C6orf58, C7, C7orf57, C8A, C8B, C8G, C9, CA10, CA11, CA6, CA9, CACNA2D1, CADM3, CALCA, CALCB, CALCR, CALCRL, CALHM4, CALR, CALR3, CALU, CANX, CARTPT, CASQ1, CASQ2, CATSPERB, CBLN1, CBLN2, CBLN3, CBLN4, CCBE1, CCDC112, CCDC134, CCDC149, CCDC3, CCDC80, CCDC88B, CCER2, CCK, CCL1, CCL11, CCL13, CCL14, CCL15, CCL16, CCL17, CCL18, CCL19, CCL2, CCL20, CCL21, CCL22, CCL23, CCL24, CCL25, CCL26, CCL27, CCL28, CCL3, CCL3L1, CCL4, CCL4L2, CCL5, CCL7, CCL8, CCN1, CCN2, CCN4, CCN5, CCN6, CCNB1IP1, CD14, CD160, CD164, CD177, CD1E, CD2, CD200, CD200R1, CD22, CD226, CD24, CD276, CD300A, CD300LB, CD300LF, CD300LG, CD3D, CD4, CD40, CD44, CD48, CD5, CD55, CD59, CD5L, CD6, CD68, CD7, CD79A, CD80, CD86, CD8A, CD8B, CD99, CDC45, CDCP1, CDCP2, CDH1, CDH11, CDH13, CDH17, CDH18, CDH19, CDH23, CDH5, CDHR1, CDHR4, CDHR5, CDNF, CDON, CDSN, CEACAM16, CEACAM18, CEACAM19, CEACAM5, CEACAM7, CEACAM8, CEL, CELA2A, CELA2B, CELA3A, CELA3B, CEMIP, CER1, CERCAM, CERS1, CES1, CES3, CES4A, CES5A, CETP, CFAP68, CFB, CFC1, CFC1B, CFD, CFH, CFHR1, CFHR2, CFHR3, CFHR4, CFHR5, CFI, CFP, CGA, CGB1, CGB2, CGB3, CGB5, CGB7, CGB8, CGREF1, CHAD, CHADL, CHGA, CHGB, CHI3L1, CHI3L2, CHIA, CHID1, CHIT1, CHL1, CHN1, CHPF2, CHRD, CHRDL1, CHRDL2, CHRNA2, CHRNA5, CHRNB1, CHRND, CHST1, CHST10, CHST13, CHST6, CHST7, CHSY1, CIAO2A, CILP, CILP2, CIROZ, CLCA1, CLCF1, CLDN7, CLEC11A, CLEC18A, CLEC18B, CLEC18C, CLEC19A, CLEC20A, CLEC3A, CLEC3B, CLGN, CLN5, CLPS, CLPSL1, CLPSL2, CLRN1, CLSTN3, CLU, CLUL1, CMA1, CMPK1, CNDP1, CNGA4, CNPY2, CNPY3, CNPY4, CNTFR, CNTN1, CNTN2, CNTN3, CNTN4, CNTN5, CNTNAP2, CNTNAP3, CNTNAP3B, COASY, COCH, COL10A1, COL11A2, COL12A1, COL15A1, COL16A1, COL18A1, COL19A1, COL1A1, COL1A2, COL20A1, COL21A1, COL22A1, COL24A1, COL26A1, COL27A1, COL28A1, COL2A1, COL3A1, COL4A1, COL4A2, COL4A3, COL4A5, COL4A6, COL5A1, COL5A2, COL5A3, COL6A1, COL6A2, COL6A3, COL6A5, COL6A6, COL7A1, COL8A1, COL8A2, COL9A1, COL9A2, COL9A3, COLEC10, COLEC11, COLGALT1, COLGALT2, COLQ, COMP, CORT, CP, CPA1, CPA2, CPA3, CPA4, CPA6, CPAMD8, CPB1, CPB2, CPE, CPM, CPN1, CPN2, CPO, CPQ, CPVL, CPXM1, CPXM2, CPZ, CR1L, CRB1, CRB2, CREG1, CREG2, CRELD1, CRELD2, CRH, CRHBP, CRHR1, CRHR2, CRISP1, CRISP2, CRISP3, CRISPLD2, CRLF1, CRP, CRTAC1, CRTAP, CRY2, CSAD, CSF1, CSF1R, CSF2, CSF2RA, CSF3, CSH1, CSH2, CSHL1, CSN1S1, CSN2, CSN3, CST1, CST11, CST2, CST3, CST4, CST5, CST6, CST7, CST8, CST9, CST9L, CSTL1, CT55, CTBS, CTC1, CTHRC1, CTNS, CTRB1, CTRB2, CTRC, CTRL, CTSA, CTSB, CTSC, CTSD, CTSE, CTSF, CTSG, CTSH, CTSK, CTSL, CTSO, CTSS, CTSV, CTSW, CTSZ, CUBN, CUTA, CX3CL1, CXADR, CXCL1, CXCL10, CXCL11, CXCL12, CXCL13, CXCL14, CXCL17, CXCL2, CXCL3, CXCL5, CXCL6, CXCL8, CXCL9, CYP17A1, CYP20A1, CYP2A6, CYP2A7, CYP2B6, CYP2C18, CYP2C19, CYP2C8, CYP2C9, CYP2E1, CYP2F1, CYP2S1, CYP2W1, CYP46A1, CYP4F11, CYP4F2, CYTL1, D2HGDH, DAG1, DAND5, DBH, DCD, DCN, DDIAS, DDOST, DDR1, DDR2, DDT, DDX17, DDX20, DDX28, DEFA1, DEFA1B, DEFA3, DEFA4, DEFA5, DEFA6, DEFB1, DEFB103A, DEFB103B, DEFB104A, DEFB104B, DEFB105A, DEFB105B, DEFB106A, DEFB106B, DEFB107A, DEFB107B, DEFB108B, DEFB110, DEFB113, DEFB114, DEFB115, DEFB116, DEFB118, DEFB119, DEFB121, DEFB123, DEFB124, DEFB125, DEFB126, DEFB127, DEFB128, DEFB129, DEFB130A, DEFB130B, DEFB131A, DEFB131B, DEFB132, DEFB134, DEFB135, DEFB136, DEFB4A, DEFB4B, DHH, DHRS7, DHRS7C, DHRS9, DIO2, DIPK2B, DKK1, DKK2, DKK3, DKK4, DKKL1, DLG4, DLK1, DLL1, DLL3, DMBT1, DMKN, DMP1, DNAH14, DNAJB11, DNAJB9, DNAJC25-GNG10, DNAJC3, DNASE1, DNASE1L1, DNASE1L2, DNASE1L3, DNASE2, DNASE2B, DPEP1, DPEP2, DPEP3, DPH1, DPP7, DPT, DRAXIN, DSE, DSG2, DSPP, DUOX1, DYNLT3, E2F5, EBAG9, EBF4, EBI3, ECM1, ECM2, ECRG4, ECSIT, EDDM3B, EDEM2, EDIL3, EDN1, EDN2, EDN3, EFEMP1, EFEMP2, EFNA1, EFNA2, EFNA4, EGFL6, EGFL7, EGFL8, EGFLAM, EGFR, EHF, EIF2AK1, ELANE, ELAPOR1, ELN, ELP2, ELSPBP1, EMC10, EMC9, EMCN, EMID1, EMILIN1, EMILIN2, EMILIN3, ENDOU, ENHO, ENPP6, ENPP7, ENTPD5, ENTPD8, ENTREP2, EOGT, EPCAM, EPCIP, EPGN, EPHA10, EPHA3, EPHA4, EPHA7, EPHA8, EPHB2, EPHB4, EPHX1, EPO, EPPIN, EPPIN-WFDC6, EPS8L1, EPX, EPYC, EQTN, ERAP1, ERBB3, ERFE, ERLEC1, ERLIN2, ERN1, ERN2, ERO1A, ERO1B, ERP27, ERP29, ERP44, ERV3-1, ESM1, ETNK2, EXTL2, F10, F11, F12, F13B, F2, F2R, F2RL3, F5, F7, F8, F9, FAM131A, FAM171A1, FAM171B, FAM177A1, FAM180A, FAM237B, FAM78A, FAS, FAT1, FBLN1, FBLN2, FBLN5, FBLN7, FBN1, FBN2, FBN3, FCAR, FCGBP, FCGR3A, FCGRT, FCMR, FCN1, FCN2, FCN3, FCRL1, FCRL3, FCRL5, FCRLA, FCRLB, FDCSP, FETUB, FGA, FGB, FGF10, FGF17, FGF18, FGF19, FGF21, FGF22, FGF23, FGF3, FGF4, FGF5, FGF7, FGF8, FGFBP1, FGFBP2, FGFBP3, FGFR1, FGFR2, FGFR3, FGFR4, FGFRL1, FGG, FGL1, FGL2, FHL1, FHOD3, FIBIN, FJX1, FKBP10, FKBP11, FKBP14, FKBP2, FKBP7, FKBP9, FLT1, FLT4, FMOD, FN1, FNDC1, FNDC7, FOLR2, FOLR3, FOXRED2, FPGS, FRAS1, FREM1, FREM3, FREY1, FRMPD2, FRZB, FSHB, FSHR, FST, FSTL1, FSTL3, FSTL4, FSTL5, FUCA1, FUCA2, FURIN, FXR1, FXYD3, GAA, GABBR1, GABRA1, GABRA2, GABRA5, GABRD, GABRG3, GABRP, GAL, GALC, GALNS, GALNT15, GALNT2, GALP, GANAB, GAPVD1, GAS1, GAS6, GASK1A, GAST, GATD3, GC, GCG, GCGR, GCSH, GDF1, GDF10, GDF11, GDF15, GDF2, GDF3, GDF5, GDF6, GDF7, GDF9, GDNF, GFPT2, GFRA2, GFRA4, GGH, GH1, GH2, GHDC, GHRH, GHRL, GIP, GKN2, GLA, GLB1, GLB1L, GLG1, GLIPR1, GLIPR1L1, GLMP, GLRB, GLS, GLT6D1, GLT8D2, GLTPD2, GM2A, GML, GNLY, GNPTG, GNRH1, GNRH2, GORAB, GP2, GP6, GPC2, GPC5, GPC6, GPER1, GPHA2, GPHB5, GPIHBP1, GPLD1, GPNMB, GPR15LG, GPR162, GPX3, GPX4, GPX5, GPX6, GPX7, GREM1, GREM2, GRHL3, GRIA2, GRIA3, GRIA4, GRM2, GRM3, GRM5, GRN, GRP, GSDME, GSN, GUCA2A, GUCA2B, GUSB, GXYLT2, GYPB, GZMA, GZMB, GZMH, GZMK, GZMM, H6PD, HABP2, HADHB, HAMP, HAPLN1, HAPLN2, HAPLN3, HAPLN4, HARS2, HAVCR1, HBS1L, HCRT, HDHD5, HEATR5A, HEPH, HEXA, HGF, HGFAC, HHIP, HHIPL1, HHIPL2, HHLA1, HHLA2, HIBADH, HIPK1, HJV, HLA-A, HLA-C, HLA-DOA, HLA-DPA1, HLA-DQA1, HLA-DQB1, HLA-DQB2, HMCN1, HMCN2, HP, HPR, HPSE, HPSE2, HPX, HRC, HRG, HS3ST1, HS6ST2, HS6ST3, HSD11B1L, HSD17B11, HSP90B1, HSPA13, HSPA5, HSPG2, HTATIP2, HTD2, HTN1, HTN3, HTRA1, HTRA3, HTRA4, HYAL1, HYAL2, HYAL3, HYOU1, IAPP, IBSP, ICAM1, ICAM2, ICAM4, IDS, IDUA, IER3IP1, IFFO2, IFI30, IFNA1, IFNA10, IFNA13, IFNA14, IFNA16, IFNA17, IFNA2, IFNA21, IFNA4, IFNA5, IFNA6, IFNA7, IFNA8, IFNAR1, IFNB1, IFNG, IFNGR1, IFNL1, IFNL3, IFNW1, IGF1, IGF2, IGFALS, IGFBP1, IGFBP2, IGFBP3, IGFBP4, IGFBP5, IGFBP6, IGFBP7, IGFBPL1, IGFL1, IGFL2, IGFL3, IGFLR1, IGLON5, IGSF1, IGSF10, IGSF11, IGSF21, IGSF8, IGSF9, IHH, IL10, IL11, IL11RA, IL12B, IL12RB1, IL12RB2, IL13, IL13RA1, IL15RA, IL17A, IL17B, IL17C, IL17D, IL17F, IL17RA, IL17RC, IL17RE, IL18BP, IL18R1, IL18RAP, IL19, IL1R1, IL1R2, IL1RAP, IL1RN, IL2, IL20, IL20RA, IL21, IL22, IL22RA2, IL23A, IL25, IL26, IL27, IL2RB, IL3, IL31, IL31RA, IL33R, IL34, IL36R, IL3RA, IL4, IL40, IL4I1, IL4R, IL5, IL5RA, IL6, IL6R, IL6ST, IL7, IL7R, IL9, ILDR1, ILDR2, IMP4, IMPG1, INHA, INHBA, INHBB, INHBC, INHBE, INS, INS-IGF2, INSL3, INSL4, INSL5, INSL6, IPO11, IQCF6, IQGAP1, IRAK3, ISLR, ISLR2, ISM1, ISM2, ITGA4, ITGA9, ITGAL, ITGAX, ITGB1, ITGB2, ITGB3, ITGB7, ITGBL1, ITIH1, ITIH2, ITIH3, ITIH4, ITIH5, ITIH6, ITLN1, ITLN2, ITPRID1, IZUMO1R, IZUMO4, JAM3, JAML, JCHAIN, JMJD8, KANSL2, KAZALD1, KCNIP2, KCNIP3, KCNK7, KCNU1, KCP, KDM3B, KDSR, KERA, KIAA0319, KIFC2, KIR2DL4, KIRREL2, KISS1, KLHL22, KLK1, KLK10, KLK11, KLK12, KLK13, KLK14, KLK15, KLK2, KLK3, KLK4, KLK5, KLK6, KLK7, KLK8, KLK9, KLKB1, KMT5A, KNG1, KREMEN2, KRTDAP, L1CAM, LACRT, LAG3, LAIR2, LALBA, LAMA1, LAMA2, LAMA3, LAMA4, LAMA5, LAMB1, LAMB2, LAMB3, LAMB4, LAMC1, LAMC2, LAMC3, LAMP3, LARGE2, LAT2, LBP, LCAT, LCN1, LCN10, LCN12, LCN15, LCN2, LCN6, LCN9, LDLR, LDLRAD2, LEAP2, LECT2, LEFTY1, LEFTY2, LEP, LFNG, LGALS3BP, LGI1, LGI2, LGI3, LGI4, LGMN, LGR4, LHB, LHCGR, LIF, LILRA2, LILRB3, LIME1, LINGO1, LIPA, LIPC, LIPF, LIPG, LIPH, LIPK, LIPN, LMAN2, LNX1, LOX, LOXL1, LOXL2, LOXL3, LOXL4, LPA, LPL, LPO, LRAT, LRCOL1, LRFN4, LRFN5, LRG1, LRP1, LRP11, LRP1B, LRP2, LRP4, LRPAP1, LRRC17, LRRC32, LRRC3B, LRRC4B, LRRC70, LRRCC1, LRRN3, LRRTM1, LRRTM4, LRTM2, LSR, LST1, LTA, LTBP1, LTBP2, LTBP3, LTBP4, LTBR, LTF, LTK, LUM, LUZP2, LY6E, LY6G5B, LY6G6D, LY6H, LY6K, LY6L, LY86, LY96, LYG1, LYG2, LYNX1, LYNX1-SLURP2, LYPD1, LYPD2, LYPD4, LYPD6, LYPD8, LYZ, LYZL4, LYZL6, M6PR, MAD1L1, MAG, MAGT1, MALSU1, MAMDC2, MAN2B1, MAN2B2, MANBA, MANEAL, MANF, MANSC1, MARCOL, MARK3, MASP1, MASP2, MATN1, MATN2, MATN3, MATN4, MAZ, MBL2, MCCD1, MCF2L, MCFD2, MDGA1, MDK, MEGF10, MEGF6, MEIS3, MELTF, MEPE, MESD, MEST, MET, METRN, METRNL, METTL17, METTL24, METTL9, MFAP2, MFAP3, MFAP3L, MFAP4, MFAP5, MFGE8, MGA, MGAT4B, MGP, MGST2, MIA, MIA2, MIA3, MICOS13, MIER1, MINPP1, MISFA, MISO1, MLEC, MLN, MLXIP, MMP1, MMP10, MMP11, MMP12, MMP13, MMP17, MMP19, MMP2, MMP20, MMP21, MMP25, MMP26, MMP27, MMP28, MMP3, MMP7, MMP8, MMP9, MMRN1, MMRN2, MOXD1, MPIG6B, MPO, MPZL1, MR1, MRPL32, MRPL52, MRPS22, MRPS28, MS4A13, MSH5, MSLN, MSMB, MSRA, MSRB2, MSRB3, MST1, MSTN, MTMR14, MTTP, MUC1, MUC13, MUC20, MUC3A, MUC5AC, MUC5B, MUC6, MUC7, MUCL1, MXRA5, MXRA7, MYBBP1A, MYDGF, MYG1, MYH15, MYMX, MYOC, MYRFL, MZB1, N4BP2L2, NAA38, NAAA, NAGA, NAGLU, NAPSA, NAXE, NBL1, NBPF26, NCAM1, NCAN, NCSTN, NDNF, NDP, NDUFA10, NDUFB5, NDUFS3, NDUFS8, NECTIN1, NELL1, NELL2, NENF, NETO1, NFASC, NGF, NGRN, NICOL1, NID1, NID2, NKAIN4, NLGN3, NLGN4Y, NMB, NME3, NMS, NMU, NOA1, NODAL, NOG, NOMO3, NOTCH3, NOTUM, NPB, NPC2, NPFF, NPHS1, NPNT, NPPA, NPPB, NPPC, NPS, NPTX1, NPTX2, NPVF, NPW, NPY, NRCAM, NRG1, NRN1L, NRP1, NRP2, NRXN1, NRXN2, NT5E, NTF3, NTF4, NTM, NTN1, NTN3, NTN4, NTN5, NTNG1, NTNG2, NTS, NUBPL, NUCB1, NUCB2, NUDT9, NUP214, NXPH1, NXPH2, NXPH3, NXPH4, NYX, OAF, OBP2A, OBP2B, OC90, OCLN, ODAM, ODAPH, OGG1, OGN, OIT3, OLFM1, OLFM2, OLFM3, OLFM4, OLFML1, OLFML2A, OLFML2B, OLFML3, OMD, OMG, OOSP2, OPCML, OPRPN, OPTC, ORM1, ORM2, OS9, OSCAR, OSM, OSMR, OSR2, OSTN, OTOA, OTOG, OTOGL, OTOL1, OTOR, OTOS, OVCH1, OVCH2, OVGP1, OXCT1, OXT, P3H1, P3H2, P3H3, P3H4, P4HA1, P4HA2, P4HA3, P4HB, PAEP, PALB2, PAM, PAMR1, PAPLN, PAPPA, PAPPA2, PARP15, PATE1, PATE2, PATE3, PATE4, PAX2, PCCB, PCDH1, PCDH15, PCDHA1, PCDHA10, PCDHA11, PCDHA6, PCDHB12, PCDHGA11, PCOLCE, PCOLCE2, PCSK1, PCSK1N, PCSK2, PCSK4, PCSK5, PCSK9, PCYOX1, PCYOX1L, PDE2A, PDE7A, PDF, PDGFA, PDGFB, PDGFC, PDGFD, PDGFRA, PDGFRB, PDGFRL, PDIA2, PDIA3, PDIA4, PDIA5, PDIA6, PDILT, PDYN, PDZRN4, PEAR1, PEBP4, PECAM1, PENK, PET117, PF4, PF4V1, PFKP, PGA3, PGA4, PGA5, PGAP3, PGC, PGF, PGLYRP1, PGLYRP2, PGLYRP3, PGLYRP4, PHACTR1, PI15, PI3, PIANP, PIEZO2, PIGK, PIGL, PIGT, PIGZ, PIK3IP1, PILRA, PILRB, PINLYP, PIP, PIWIL4, PKDCC, PKHD1, PLA1A, PLA2G10, PLA2G12A, PLA2G12B, PLA2G15, PLA2G1B, PLA2G2A, PLA2G2C, PLA2G2D, PLA2G2E, PLA2G4F, PLA2G5, PLA2G7, PLA2R1, PLAC1, PLAC9, PLAT, PLAU, PLAUR, PLBD1, PLEKHH3, PLG, PLGLB1, PLGLB2, PLOD1, PLOD2, PLOD3, PLTP, PLXNA4, PLXNB2, PM20D1, PMCH, PMEL, PMEPA1, PNLIP, PNLIPRP1, PNLIPRP3, PNOC, PNPLA4, PODNL1, POFUT1, POFUT2, POFUT4, POGLUT1, POGLUT2, POGLUT3, POLL, POMC, POMGNT2, PON1, POSTN, PPBP, PPIC, PPP1CC, PPT1, PPT2, PPY, PRADC1, PRAP1, PRB1, PRB2, PRB3, PRB4, PRCD, PRCP, PRDX4, PRELP, PRF1, PRG2, PRG3, PRG4, PRH1, PRH2, PRKCSH, PRL, PRLH, PRLR, PRNP, PROC, PROK1, PROK2, PROM1, PROS1, PROZ, PRR27, PRR4, PRRG2, PRRT3, PRRT4, PRSS1, PRSS12, PRSS2, PRSS21, PRSS22, PRSS23, PRSS27, PRSS3, PRSS33, PRSS35, PRSS36, PRSS37, PRSS38, PRSS41, PRSS48, PRSS50, PRSS51, PRSS53, PRSS54, PRSS55, PRSS56, PRSS57, PRSS58, PRSS8, PRTG, PRTN3, PSAP, PSAPL1, PSG1, PSG11, PSG2, PSG3, PSG4, PSG5, PSG6, PSG7, PSG8, PSG9, PSORS1C2, PSPN, PTGDS, PTGIR, PTGS1, PTGS2, PTH, PTH2, PTHLH, PTK7, PTN, PTPN5, PTPRA, PTPRB, PTPRC, PTPRCAP, PTPRD, PTPRF, PTPRJ, PTPRO, PTPRS, PTTG1IP, PTX3, PTX4, PVR, PXDN, PXDNL, PXYLP1, PYY, PZP, QPCT, QPRT, QRFP, QSOX1, QTMAN, R3HDML, RAET1G, RAMP2, RAPGEF5, RARRES1, RARRES2, RBM3, RBP3, RBP4, RCN1, RCN2, RCN3, RDH11, RDH12, RDH13, RDH5, RDH8, REG1A, REG1B, REG3A, REG3G, REG4, RELN, RELT, REN, RET, RETN, RETNLB, RETREG2, RETSAT, RFNG, RGL4, RGMA, RGMB, RIDA, RIMS1, RLN1, RLN2, RLN3, RMDN1, RNASE1, RNASE10, RNASE11, RNASE12, RNASE13, RNASE2, RNASE3, RNASE4, RNASE6, RNASE7, RNASE8, RNASE9, RNASEH1, RNASET2, RNF146, RNF148, RNF150, RNF167, RNPEP, ROBO1, ROR1, RPN2, RPS27L, RS1, RSPO1, RSPO2, RSPO3, RSPO4, RSPRY1, RTBDN, RTN4RL1, RTN4RL2, S1PR3, SAA1, SAA2, SAA4, SAR1A, SARAF, SARM1, SATB1, SBSN, SBSPON, SCARF1, SCG2, SCG3, SCG5, SCGB1A1, SCGB1C1, SCGB1C2, SCGB1D1, SCGB1D2, SCGB1D4, SCGB2A1, SCGB2A2, SCGB2B2, SCGB3A1, SCGB3A2, SCN1B, SCN3B, SCPEP1, SCRG1, SCT, SCUBE1, SCUBE2, SCUBE3, SDC1, SDF2, SDF2L1, SDF4, SDHA, SDHD, SEC16A, SEC16B, SEC31A, SECTM1, SEL1L, SELENOF, SELENOM, SELENOP, SEMA3A, SEMA3B, SEMA3C, SEMA3E, SEMA3F, SEMA3G, SEMA4A, SEMA4B, SEMA4C, SEMA4D, SEMA4F, SEMA4G, SEMA5A, SEMA6A, SEMA6C, SEMA6D, SEMG1, SEMG2, SERPINA1, SERPINA10, SERPINA11, SERPINA12, SERPINA3, SERPINA4, SERPINA5, SERPINA6, SERPINA7, SERPINA9, SERPINC1, SERPIND1, SERPINE1, SERPINE2, SERPINE3, SERPINF1, SERPINF2, SERPING1, SERPINH1, SERPINI1, SERPINI2, SEZ6L2, SFRP1, SFRP2, SFRP4, SFRP5, SFTA2, SFTPA1, SFTPA2, SFTPB, SFTPD, SGCA, SGSH, SH2B1, SH3RF3, SHBG, SHE, SHH, SHKBP1, SIAE, SIDT2, SIGLEC10, SIGLEC6, SIGLEC7, SIGMAR1, SIL1, SIRPB1, SIRPD, SIRT3, SLAIN1, SLAMF1, SLAMF7, SLC10A3, SLC22A1, SLC25A14, SLC25A25, SLC35E3, SLC39A10, SLC39A11, SLC39A14, SLC39A4, SLC39A5, SLC3A1, SLC4A5, SLC51A, SLC52A2, SLC6A16, SLC6A8, SLC8A1, SLC8B1, SLIT1, SLIT2, SLIT3, SLITRK3, SLPI, SLURP1, SLURP2, SMARCA2, SMG6, SMIM43, SMIM7, SMOC1, SMOC2, SMPDL3A, SMPDL3B, SMR3A, SMR3B, SNED1, SNX14, SOD3, SOST, SOSTDC1, SPACA3, SPACA4, SPACA5, SPACA5B, SPACA7, SPAG11A, SPAG11B, SPARC, SPARCL1, SPATA20, SPESP1, SPG7, SPINK1, SPINK13, SPINK14, SPINK2, SPINK4, SPINK5, SPINK6, SPINK7, SPINK8, SPINK9, SPINT1, SPINT2, SPINT3, SPINT4, SPMIP8, SPOCK1, SPOCK2, SPOCK3, SPON1, SPON2, SPP1, SPP2, SPRN, SPX, SRGN, SRL, SRPX, SRPX2, SSC4D, SSC5D, SSR2, SST, ST3GAL4, ST6GALNAC2, ST6GALNAC5, ST8SIA2, ST8SIA4, ST8SIA6, STATH, STC1, STC2, STMND1, STMP1, STRC, STXBP2, SULF1, SULF2, SUMF1, SUMF2, SUSD1, SUSD5, SVEP1, SYCN, TAC1, TAC3, TAC4, TAFA1, TAFA3, TAFA4, TAFA5, TAPBP, TAPBPL, TBCA, TBL2, TCF12, TCN1, TCN2, TCTN1, TCTN3, TDP2, TECTB, TEDC1, TEK, TEX101, TEX2, TEX51, TF, TFAM, TFF1, TFF2, TFF3, TFPI, TFPI2, TG, TGFB1, TGFB2, TGFB3, TGFBI, TGFBR1, TGFBR3, THBS1, THBS2, THBS3, THBS4, THOC3, THPO, THSD4, THSD8, THY1, TIE1, TIMMDC1, TIMP1, TIMP2, TIMP3, TIMP4, TINAGL1, TLL2, TLR1, TLR2, TLR3, TM2D3, TM7SF3, TM9SF1, TMED1, TMED2, TMED3, TMED4, TMED5, TMED7, TMED7-TICAM2, TMEM108, TMEM119, TMEM205, TMEM213, TMEM25, TMEM52, TMEM52B, TMEM59, TMEM67, TMEM87A, TMEM94, TMEM95, TMIGD1, TMPRSS12, TMT1B, TMUB1, TMX3, TNC, TNFAIP6, TNFRSF11A, TNFRSF11B, TNFRSF12A, TNFRSF14, TNFRSF18, TNFRSF1A, TNFRSF1B, TNFRSF25, TNFRSF6B, TNFSF15, TNN, TNR, TNS1, TNXB, TOMM7, TOR1A, TOR1B, TOR2A, TOR3A, TPO, TPP1, TPSAB1, TPSB2, TPSD1, TPST2, TRABD2A, TRABD2B, TREH, TREM1, TREM2, TRH, TRIO, TSHB, TSHR, TSKU, TSPAN31, TSPAN6, TSPEAR, TTC13, TTC39C, TTR, TWSG1, TXNDC12, TXNDC15, TXNDC5, TYRP1, UBR3, UBXN8, UCMA, UCN, UCN2, UCN3, UGGT2, UGT1A10, UGT2A1, UGT2B28, UGT2B4, UGT2B7, UGT3A1, UGT3A2, ULBP3, UMOD, UNC5C, UPK3B, UQCC6, USP3, USP40, UTP4, UTS2, UTS2B, VASH1, VCAN, VEGFA, VEGFB, VEGFC, VEGFD, VGF, VIP, VIPR2, VIT, VKORC1, VLDLR, VMO1, VNN1, VNN2, VOPP1, VPREB1, VPREB3, VPS37B, VSIG1, VSIG10, VSTM1, VSTM2A, VSTM2B, VSTM2L, VSTM4, VTN, VWA1, VWA2, VWA5B1, VWA7, VWC2, VWC2L, VWCE, VWDE, VWF, WDPCP, WDR25, WDR81, WFDC1, WFDC10A, WFDC10B, WFDC11, WFDC12, WFDC13, WFDC2, WFDC3, WFDC5, WFDC6, WFDC8, WFDC9, WFIKKN1, WFIKKN2, WHRN, WIF1, WNK1, WNT1, WNT10B, WNT16, WNT2, WNT3A, WNT5A, WNT5B, WNT6, WNT8A, WNT8B, WNT9A, WNT9B, WSB1, XCL1, XCL2, XPNPEP2, XYLT1, ZFTRAF1, ZG16, ZG16B, ZIC4, ZNF207, ZNF236, ZNF26, ZNF419, ZNF433, ZNF570, ZNF691, ZNF85, ZPBP2
